Paper: PMC12931682
Source: Rummagene, which extracts columns of genes from supplementary tables. Genes are given as human symbols even where the study used another organism, and not in the table's order.

Column: v1.xml-Table_2-GeneSymbol
Genes (7): CDH1, CYP1A1, CYP1B1, GAPDH, MUC5AC, TEKT1, TP63
